Paper: PMC2884394
Gene lists read by software from the paper's tables and supplementary files (Rummagene). Names were converted to human gene symbols, whatever the organism studied; row order is not kept.

Column: v1.xml-Table_1-Chemokine_receptor
Genes (10): ACKR1, ACKR3, CCR1, CCR2, CCR7, CX3CR1, CXCR1, CXCR2, CXCR3, CXCR4
